Source: Rummagene, which extracts columns of genes from supplementary tables. Genes are given as human symbols even where the study used another organism, and not in the table's order.

Genes (52): NGF, BCL2, NTF4, NTF3, SOD1, TP53, OPN1LW, PRDX3, ATG3, ATG7, LYZ, CASP14, VIM, TP73, BID, CASP7, BDNF, GAPDH, ACTB, BAX, CASP10, BAK1, CCL2, TRAF3, CASP2, ENDOG, CREB1, TRADD, APAF1, RHO, GDNF, STAT3, CASP6, STAT1, CTSD, OPN1SW, CAPN1, CASP4, CASP8, GFAP, ATG5, HIF1A, ATG12, IL10, TNF, CASP3, CNTF, CTSS, CAST, TNFRSF1A, CYCS, CAPN2
Column: v1.xml-Table_46_1-Gene_symbol_alternative_symbol

Paper: PMC3959790
